Paper: PMC5509035
Gene lists read by software from the paper's tables and supplementary files (Rummagene). Names were converted to human gene symbols, whatever the organism studied; row order is not kept.

Column: evx114.nxml--N-mt_Gene
Caption: Supplementary Material online, which interact with a total of eight different N-mt OXPHOS subunits (**table 3**)  N-mt Genes That Directly Contact Sites with Fixed Substitutions in Mitochondrially Encoded Protein or Structural RNA Sequences between Modern Humans and DenisovansNDUFB5NDUFB9CYC1UQCRC1COX4I1COX4I2COX6B1COX6B2COX6CCOX7BMRPL2MRPL15MRPL16MRPL27MRPL37MRPL43MRPL44MRPL47MRPL48MRPL57MRPS5MRPS6MRPS21EARS2*FARS2*HARS2IARS2LARS2*MARS2TARS2WARS2YARS2*
Genes (28): COX4I1, COX4I2, COX6B1, COX6B2, COX6C, COX7B, CYC1, HARS2, IARS2, MARS2, MRPL15, MRPL16, MRPL2, MRPL27, MRPL37, MRPL43, MRPL44, MRPL47, MRPL48, MRPL57, MRPS21, MRPS5, MRPS6, NDUFB5, NDUFB9, TARS2, UQCRC1, WARS2

Column: evx114.nxml--Mito_Contact_s
Genes (6): MT-ATP6, MT-CO2, MT-CYB, MT-ND1, MT-ND2, MT-ND5
